Paper: PMC9141383
Source: Rummagene, which extracts columns of genes from supplementary tables. Genes are given as human symbols even where the study used another organism, and not in the table's order.

Column: genes-13-00820.nxml--Gene_Abbreviation_and_Polymorphism_Identifier
Caption: To quantify the combined influence of the candidate polymorphisms (**Table 2**)  Genotype score of each polymorphism and genotype frequencies in elite rugby athletes and in non-athletes [34]ANKK1APOEBDNF-ASCOMTMAPTNOS3
Genes (6): ANKK1 APOE BDNF COMT MAPT NOS3
